Paper: PMC12559500
Gene lists read by software from the paper's tables and supplementary files (Rummagene). Names were converted to human gene symbols, whatever the organism studied; row order is not kept.

Column: 10815_2025_Article_3566.nxml-Table_1-Gene
Genes (12): ACTB, CDH1, COL1A2, COL3A1, COL4A2, GAPDH, MMP1, MMP2, MMP9, SMAD3, TGFB1, TP53
